Paper: PMC10236375
Gene lists read by software from the paper's tables and supplementary files (Rummagene). Names were converted to human gene symbols, whatever the organism studied; row order is not kept.

Column: mmc1.docx-0-Genes
Caption: Multimedia component 1
Genes (8): PDGFB, CCL2, VGF, TIMP2, IL11, FLT1, IGF2, LTBP2

Column: mmc1.docx-2-Symbols
Caption: Multimedia component 1
Genes (33): METRNL, FLT1, CRHBP, CREG1, PDGFB, TIMP2, PCSK5, MIA, HMGB1, SLIT1, LTBP2, CST6, PCSK1N, GRN, PCDHA6, KLK5, HAPLN3, IGF2, FSTL3, PDGFC, NBL1, NGF, EDN1, SPP1, SST, IL11, OLFML2A, VGF, CRTAP, MMP10, CCL2, ADAMTS2, LOX
